Gene lists read by software from the paper's tables and supplementary files (Rummagene). Names were converted to human gene symbols, whatever the organism studied; row order is not kept.

Genes (23): TGFB1 PIK3CA RAD54L BRCA1 XRCC1 GSTT1 ERBB2 RAD51 BRCA2 ATM PHB1 CHD1 TYMS PGR TK1 ESR1 HRAS GSTP1 CYP1A1 TSG101 APC TP53 TNF
Column: 1471-2164-13-S6-S8.nxml--Breast_cancer_known_genes_in_STMs_van_de_Vijver_dataset
Caption: cancer marker genes from Online Mendelian Inheritance in Man (OMIM). As shown in Figure **3**  Breast cancer genes in STMsHRASITGA2BRCA2BRCA1APCKRASITGB3ESR1TP53TGFB1VDRARRAD51TSG101CDH1

Genes (15): HRAS BRCA1 ITGA2 VDR BRCA2 ITGB3 APC KRAS RAD51 ESR1 TP53 AR TGFB1 TSG101 CDH1
Column: 1471-2164-13-S6-S8.nxml--Breast_cancer_known_genes_in_STMs_Wang_dataset
Caption: cancer marker genes from Online Mendelian Inheritance in Man (OMIM). As shown in Figure **3**  Breast cancer genes in STMsHRASITGA2BRCA2BRCA1APCKRASITGB3ESR1TP53TGFB1VDRARRAD51TSG101CDH1

Paper: PMC3481447
